Paper: PMC9155966
Source: Rummagene, which extracts columns of genes from supplementary tables. Genes are given as human symbols even where the study used another organism, and not in the table's order.

Column: JIR2022-9019097.nxml--Gene_symbol
Caption: hsa-circRNA-100709, hsa-circRNA-105055, hsa-circRNA-101273, and hsa-circRNA-101802; the outcomes with the 7 DEcircRNAs are shown in **Table 1**  The host gene symbol of DEcircRNAsPROM1MCTP2VAV2FAM53BCDR1TBC1D4GPT2
Genes (6): FAM53B, GPT2, MCTP2, PROM1, TBC1D4, VAV2
